Source: Rummagene, which extracts columns of genes from supplementary tables. Genes are given as human symbols even where the study used another organism, and not in the table's order.

Genes (391): ACSL1 ADAMDEC1 ADK AGAP1 AGPAT2 AKAP11 AKR1B10 AKR1C4 ALDH18A1 ALDH1B1 ALG12 AMOTL2 ANGPT1 ANGPTL2 ANO10 AOPEP AP1AR APC APH1A APOBEC3B APPL2 ARFGEF1 ARHGEF11 ARHGEF18 ARHGEF9 ASAP3 ASPN ASS1 ATP1A1 ATP1B3 ATP6V1A BAIAP2L2 BCL2L14 BECN1 BSG BTBD3 BTNL8 C1QC C1QTNF1 C4BPA CA12 CAP2 CAPNS1 CASD1 CCDC14 CCDC47 CCDC93 CCND1 CD81 CD83 CDADC1 CEACAM7 CEBPG CEP350 CFB CFI CHD8 CHFR CHST4 CIB2 CIDEC CKMT2 CLDN7 CLIC5 CLN3 CLPP CNR1 COL21A1 COL2A1 COL4A5 COLEC12 COMT CORO1B COX6C CREM CRYZ CS CSRP2 CTR9 CTSZ CXCL2 CYB5R1 DACH1 DCTD DCTN2 DHDDS DHODH DHRS11 DMXL2 DNAJA3 DPP8 DSP DUSP2 DYRK2 EDEM3 EEIG2 EFEMP2 EGR2 EGR3 EHD3 EI24 EIF4ENIF1 ELL3 ENG ENPP2 EPS15L1 EPS8L3 ESRP1 ETS2 F12 F13A1 FABP4 FAIM2 FAM168B FAM193A FANCC FCGR3B FGF13 FGR FIG4 FILIP1L FKBP1B FMO3 FOSL1 FOXA1 FPGS FPR1 FRAT2 G0S2 GAB2 GABRA2 GAL3ST4 GAS1 GAS2L1 GCHFR GEM GK GLTP GLUL GMFB GNAI1 GOLPH3L GPN2 GRPEL1 GSTP1 GTF3C2 GUCY1A1 GUCY1B1 GUCY2C HBEGF HEMK2 HERC2 HGF HIBADH HIC2 HIF1AN HINFP HIPK1 HSD11B1 HSD17B10 IFT88 IGSF3 IL13RA2 IL1B IL33 ILDR1 IMMT INPP5D INSIG2 IP6K2 ITPKA KCNJ15 KIDINS220 KIFAP3 KLHL22 LAP3 LDLR LMNA LNPEP LRRC8D LUM LXN MACIR MAML1 MAP2K2 MAP7 MARCHF3 MARVELD3 MAZ MBNL3 MBOAT7 MDH1 MEGF8 MEP1A MFSD1 MIPEP MKRN1 MPPE1 MRPL20 MTHFD1 MTHFD2L MYO1A MYO1B MYO5C NAALADL1 NAB2 NAGPA NAMPT NCOA2 NDUFA1 NDUFA6 NDUFS2 NFATC3 NFYC NHERF1 NIT2 NPTN NR2F1 NR4A3 NRARP NVL OTUD4 OVOL1 P2RX4 PAPPA PARD3 PCBD1 PCOLCE PCOLCE2 PDE4B PF4 PFKFB2 PI4KB PIGG PIGN PIGZ PIK3CB PLA1A PLEK PLEKHF2 PLEKHG6 PLIN2 PLK3 POLDIP3 POLR2C PPIP5K1 PPM1E PPP1R11 PPP1R9A PPP2R2A PPP2R5A PRDM10 PRKAA2 PRKD2 PRSS22 PTBP2 PTPN13 PTS PUS3 QRICH1 RAB11FIP1 RAB5B RAF1 RAPGEF4 RCL1 RCOR3 RETREG2 RGP1 RHOB RMND5A RNF14 RNF144A RNF7 RNPEP RPRD2 RUFY1 RUSC1 SAP30L SATB2 SAV1 SCARA3 SCPEP1 SDS SELE SELL SELP SEMA5A SENP7 SERPINE1 SGSM3 SHB SIRT4 SLC17A5 SLC22A4 SLC22A5 SLC25A44 SLC26A2 SLC26A3 SLC27A5 SLC2A12 SLC30A10 SLC31A1 SLC35D2 SLC36A1 SLC38A2 SLC5A1 SLC61A1 SLC6A8 SLCO2A1 SNX13 SNX24 SOBP SOCS3 SORT1 SOS1 SOSTDC1 SP2 SRD5A1 SREBF2 SRGN SUSD4 TACC2 TAF5 TBC1D12 TBXAS1 TDO2 TFR2 TGDS THBD TLE1 TLK1 TLK2 TMCO1 TMEM115 TMEM131 TMEM168 TMEM204 TMEM41B TMEM45A TMT1B TP53I3 TPD52 TPM1 TPP2 TRAK2 TRIM5 TRIM52 TRIM68 TRMT11 TRNAU1AP TSPAN9 TTC33 TXNL4B TYROBP UBE2L6 UBR7 USE1 USP10 USP19 USPL1 UTP3 VDAC2 VIL1 VPS13B VPS28 VPS8 WASF2 WDR55 WFS1 WIPF2 WNT11 WSB2 XK XYLT2 YAF2 YWHAH ZBTB3 ZCCHC10 ZFYVE26 ZKSCAN3 ZMAT3 ZMAT5 ZMIZ1 ZNF14 ZNF148 ZNF219 ZNF43 ZNF493 ZNF606 ZNF641 ZNF672
Column: jciinsight-10-174264-s248.xlsx-Table_S4c-Unnamed_12

Genes (522): ABCA12 ABCA13 ABRAXAS2 ACAT2 ACP5 ACSL3 ACTA2 ACTB ACTN4 ADAM22 ADAP1 ADGRE5 ADGRF1 ADGRF4 ADGRG6 ADORA2B AFAP1 AGPAT5 AGR2 AHNAK2 ALOX5 ALOX5AP AMBRA1 AMPD3 ANKFN1 ANKH ANKRD50 ANOS1 AP4E1 AQP5 ARAP3 ARF4 ARFIP1 ARHGAP26 ARL9 ARRDC2 ASPHD2 ATG16L1 ATL3 ATP10A ATP10B ATP11B ATP2B4 ATP7A ATXN1 B3GNT3 BATF BCL9L BEAN1 BIRC3 BMPR2 BST1 BTBD1 BTBD10 C1orf116 C5orf15 C5orf46 CABLES1 CACNB3 CAPRIN2 CAPZA1 CARD11 CASP8 CBLC CCL18 CCN6 CD109 CD300LF CD59 CDC42BPB CEACAM5 CEMIP2 CERS6 CHM CHMP5 CHRNA5 CHST11 CLDN18 CLEC5A CLIC3 CMKLR2 CMPK2 CMTM3 CNOT8 COG4 COG7 COL17A1 COL22A1 COL24A1 COL8A2 COMP COP1 COQ10B CORIN CPPED1 CREG2 CRIP1 CRLF3 CSF2RA CSNK1A1 CST2 CST6 CSTA CTSE CXCR4 CYP27C1 CYP2S1 CYP4F3 DACT1 DCBLD2 DCTN5 DDX60L DENND3 DGKI DGUOK DHCR24 DNAJA4 DNASE1L1 DOK6 DPYSL3 DUOXA1 DYNC1I2 DYNC2H1 EDAR EFNB2 EGLN3 EIF2AK2 EIF4E2 EMP2 ENO2 ENOX1 ENTPD1 EPB41L1 EPHA4 EPS8L1 EPYC ERAP2 ERBIN ERO1A ESCO1 ETV1 EXOC1 FAM111B FAM32A FAM81B FANK1 FGD5 FGF1 FHDC1 FHOD3 FKBP10 FLNA FMN1 FN1 FOXL1 FRMD6 FUT3 G3BP2 GALC GALE GAS2L3 GBP3 GEN1 GJB2 GJB6 GLI2 GLMP GNB4 GNRH1 GOPC GPR87 GREB1L GSDMB GSS H1-5 HAVCR1 HCCS HECW1 HERC6 HK1 HK2 HMCN1 HNRNPAB HOMER3 HOPX HOXB5 HOXB6 HRH1 HSF2BP HSPB1 HSPG2 HTRA4 IBSP IDH1 IFI27 IFIH1 IFIT1 IFIT2 IFNE IFNGR2 IFT54 IGFL2 IKBKE IKZF2 IL20RB IL7 ILDR2 INF2 INPP4B INTU IRF1 IRS1 ISLR ISM1 ITCH ITGAM ITGB2 ITGB4 ITPR3 JKAMP KCND2 KCNK1 KCNN4 KCTD10 KCTD11 KCTD5 KDM1B KDM2A KERA KIAA1217 KIAA1549L KPNA4 KRT16 KRT6A L3MBTL3 LACTB LAMP5 LAPTM4A LAPTM5 LEMD1 LGALS3BP LIMS1 LMO4 LMO7 LNPK LRRN1 LSG1 LYPD3 MACROH2A1 MAP4K5 MAPK14 MARVELD1 MCEMP1 MCUB MEAK7 MEGF6 MELTF MEX3B MFHAS1 MIB1 MICA MICALL2 MICU1 MINDY2 MITD1 MLPH MMP13 MOB1A MPZL3 MR1 MSN MST1R MTFMT MTMR2 MUC1 MUC16 MUC17 MUC5B MUCL3 MX1 MYL9 MYO6 MYOF N4BP1 NADSYN1 NAPG NDNF NDP NECAP2 NECTIN4 NEMP1 NINJ2 NLRC5 NMUR2 NOD1 NPL NR2C1 NREP NRG3 NRP2 NT5E NUFIP2 NUMB OASL ODF2L OXR1 OXSR1 P3H1 PABIR2 PABIR3 PALLD PARP14 PARP3 PARP4 PCED1B PCGF3 PDLIM3 PDLIM7 PELI1 PHACTR3 PHLDA3 PKP3 PLA2G4A PLA2R1 PLAT PLEKHA5 PLOD2 PLPP4 PLXNB2 PNPLA3 PODNL1 POF1B POFUT4 POSTN PPEF1 PPFIA2 PPP1R14C PPP1R1C PPP3R1 PRDM1 PRDM6 PRKAA1 PRTFDC1 PRXL2B PSCA PTPN1 PTPN14 PTPRE QSOX1 RAB10 RAB12 RAB25 RAB27B RAB38 RAB42 RAP1B RAP2B RAPH1 RASA2 RASA3 RASGRF2 RBM43 RBMS2 RCN3 REEP3 RELA RFTN1 RIGI RIN2 RNF128 RNF145 RNF19B RNF213 RNF39 RRAD RRAS RSAD2 RTP4 RUNX2 S100A13 SACK1A SAMD9L SASS6 SCEL SDC1 SDR16C5 SEC14L2 SELENOW SEMA3C SEPTIN10 SEPTIN11 SEPTIN7 SERINC3 SERPINA1 SERPINB2 SERPINB3 SERPINB4 SERPINB7 SFRP2 SGMS2 SGPP2 SH2D4A SH3BGRL3 SLC24A3 SLC25A12 SLC25A13 SLC26A9 SLC30A7 SLC37A1 SLC39A11 SLC71A2 SLFN12 SLFN13 SLFN5 SLPI SMAGP SMURF1 SP110 SP140L SPAG1 SPAG17 SPATA17 SPOCD1 SPRED1 SPRR1B SPTLC2 ST3GAL1 ST3GAL4 ST6GAL2 STAC STAMBPL1 STARD4 STAT2 STAT6 STEAP2 STING1 STK10 STK26 STK31 STK4 STRA6 STS STX7 SUGCT SUMO1 SUN1 SUSD1 TANC1 TANC2 TBC1D2 TEC TFEC TFF1 TFF2 TFPI TGFB1 TGFB1I1 THBS3 THSD7B TIAM2 TIGAR TIMMDC1 TMC6 TMEM141 TMEM185A TMEM200A TMEM248 TNFRSF10D TNFRSF21 TNFSF13B TNIP2 TP53 TPM2 TPRG1 TRADD TRIM15 TRIP10 TRIP12 TRPS1 TSC22D1 TSPO TTC39B TTC7A TTC9C TTI2 TTLL5 TWSG1 UACA UBASH3B UBC UHMK1 UPP1 USP32 USP54 VAMP3 VCPIP1 VEZT VGLL1 VPS41 VSIG1 WNK1 WNT7A XAF1 YIPF1 YOD1 ZBED2 ZBTB1 ZC2HC1A ZC3HAV1 ZDHHC5 ZFHX4 ZG16B ZMAT2 ZMYND8 ZNF185 ZNF211 ZNF224 ZNF225 ZNF300 ZNF365 ZNF462 ZNF766
Column: jciinsight-10-174264-s248.xlsx-Table_S4c-Unnamed_16

Genes (129): ACTA2 ACTB ADGRF1 ADORA2B AFAP1 AGR2 AHNAK2 ALOX5AP ANOS1 AQP5 ASPHD2 B3GNT3 CARD11 CCL18 CD109 CEACAM5 CLDN18 CLEC5A CLIC3 COL17A1 COL8A2 COMP CORIN CRIP1 CST2 CST6 CSTA CTSE DACT1 DCBLD2 DDX60L DPYSL3 EFNB2 EGLN3 ENO2 ENTPD1 EPHA4 EPS8L1 ERO1A ETV1 FN1 FRMD6 FUT3 GALE GBP3 GJB2 GPR87 GSDMB HK1 HK2 HMCN1 HOXB5 HOXB6 HRH1 IFI27 IGFL2 IL20RB INPP4B IRS1 ISLR ITGB4 ITPR3 KCNK1 KCNN4 KRT16 KRT6A LAMP5 LEMD1 LGALS3BP LMO7 LRRN1 MINDY2 MLPH MST1R MUC1 MUC16 MUC17 MUCL3 MX1 MYOF NDNF NECTIN4 NREP NRP2 NT5E OASL PALLD PARP4 PDLIM7 PLA2R1 PLAT PLPP4 POF1B POSTN PPEF1 PSCA REEP3 RRAS RSAD2 RTP4 RUNX2 SAMD9L SCEL SDC1 SDR16C5 SEMA3C SERPINB2 SERPINB3 SFRP2 SGPP2 SLC24A3 SLC26A9 SLFN13 SLPI SMAGP STING1 SUGCT TFF1 TFF2 TMEM200A TNFRSF21 TPRG1 TRIM15 TRIP10 VSIG1 XAF1 ZBED2 ZG16B ZNF185
Column: jciinsight-10-174264-s248.xlsx-Table_S4c-Unnamed_17

Genes (847): A1BG AAAS ABCA3 ABCC2 ABHD12 ABHD18 ABHD8 ABI3 ACO1 ACR ACRBP ACSS1 ACY3 ADAD2 ADAMTS10 ADAMTS7 ADARB2 ADCK1 ADCY1 ADCYAP1R1 ADGRF3 ADM2 ADORA1 ADRA1D ADRA2C AFMID AGA AGBL3 AIF1L AJAP1 ALG14 ALG9 ALKBH5 ALPG AMIGO1 ANGPT4 ANKEF1 ANKRD11 ANKRD17 ANKRD24 ANKRD33 ANKRD54 ANKRD7 APOBEC2 APOH AQP2 ARFIP2 ARHGDIG ARHGEF15 ARHGEF4 ARID1B ARMC5 ART3 ARTN ASPNAT ATCAY ATG2B ATP5MC2 ATP5MG ATXN10 AVP AVPR1B B3GALT1 B4GAT1 BACE1 BAHD1 BANF2 BCL11A BEGAIN BEX2 BEX5 BHLHA15 BHLHE23 BLTP3A BPHL BRF1 BRSK2 BSPRY BTNL9 C15orf61 C16orf86 C18orf21 C20orf141 C2CD4B C6orf89 CACNA1G CACNA1I CACNB4 CACNG8 CADM4 CAMK2N2 CAMKK1 CARMIL3 CASKIN1 CASKIN2 CCDC116 CCDC141 CCDC186 CCDC60 CCND2 CD300LG CDAN1 CDC14C CDH18 CDH22 CDKL2 CDNF CEACAM19 CEBPA CECR2 CELA2B CELF3 CELF4 CEND1 CERS4 CFAP410 CFAP70 CFAP91 CHCHD5 CHDH CHN2 CHRM3 CHRNB1 CHRNB3 CHST8 CIMAP3 CIROZ CITED4 CLCC1 CLCN1 CLDN19 CLDND2 CLTRN CNFN CNIH2 CNNM3 COA3 COL4A3 COMTD1 COPS3 COQ10A COQ8A COX6A2 CPLX2 CPNE6 CRELD2 CRH CROCC CRX CRYBB3 CRYGD CSDC2 CSMD3 CST11 CTNS CTRC CTRL CTTNBP2 CTXN1 CXXC1 CXXC4 CYB5D1 CYP46A1 CYYR1 DAPL1 DCDC2 DCT DECR2 DEFB132 DERL2 DEXI DFFA DHTKD1 DIPK1B DIRAS1 DIS3L DISP3 DNAH9 DNAJB9 DNAJC3 DNASE1 DNASE1L2 DRC2 DRD2 DSCAM DTWD1 DUS1L DUSP15 DUSP16 DUSP22 DYM DZIP1 EBAG9 EBF4 ECHDC3 ECSIT EDA EDDM3A EDF1 EEF1AKMT3 EGF EGFL7 EIF2D EIF3A EIF3F EIF3L EIF4B ELAC1 ELAVL3 ELOA EMCN EMID1 EML6 ENPP5 ENTPD3 EPCIP EPO ERO1B ERP29 ERP44 ETFRF1 ETV2 EWSR1 EXD2 EXOC3L2 EXOSC6 F7 FAHD2A FAM131C FAM162B FAM174B FAM181B FAM184A FAM217A FAM47C FAM9B FBXL16 FBXO15 FBXO2 FBXO27 FBXO44 FEM1A FGF12 FGF17 FGFRL1 FICD FITM1 FITM2 FKBP2 FOXB1 FOXE3 FOXO3 FREM1 FRS3 FUNDC2 FUZ FXYD7 FYB2 FYTTD1 FZD4 FZD9 G6PC2 GAD2 GALK1 GALNT11 GALNT17 GALNT9 GALR2 GALR3 GALT GAREM1 GAS2 GATA2 GCLC GDAP1L1 GID4 GJD2 GJD4 GLIS3 GLP1R GLYCTK GNG13 GNPTG GP2 GPHA2 GPR150 GPR162 GPR25 GPR3 GPR37L1 GRIA1 GRIK5 GRM4 GRPR GSC2 GSE1 GSG1 GSK3A GSX1 GTSF1L GUCA1C GZMM HAPLN4 HBB HBD HBQ1 HBZ HCN1 HDDC3 HDLBP HHEX HHLA1 HIP1R HIPK4 HMGN3 HOGA1 HOMER2 HS6ST1 HS6ST3 HSD11B1L HSD17B4 HSD17B8 HSPB8 HUNK HYKK IAPP IBA57 IFT20 IGF1R IGFBP2 IGFN1 IGSF5 IL12RB2 IL27 IL34 INA ING3 ING5 INSL3 INSYN1 IQCN IRX4 ISCA1 ISYNA1 ITFG2 JADE1 JAGN1 JMJD8 KANK1 KCNA10 KCNC3 KCNF1 KCNH1 KCNH2 KCNH3 KCNH6 KCNIP2 KCNJ5 KCNK12 KCNK17 KCNQ1 KCNQ2 KCTD16 KCTD17 KDM8 KIF12 KIF1A KIF6 KIFC3 KIRREL2 KIZ KLC3 KLHDC10 KLHDC9 KLHL11 KLHL13 KLHL15 KLHL42 KLK2 KSR1 LAMB4 LARGE2 LARP1B LARS1 LBX1 LCN12 LCN6 LDLRAP1 LENG9 LETMD1 LGI3 LIN7B LIPJ LMAN1 LMAN1L LMF2 LMO1 LMO3 LMTK1 LNX1 LNX2 LPAR3 LRFN1 LRFN2 LRMDA LRP6 LRPAP1 LRRC2 LRRC28 LRRC47 LRRC75B LRRN4 LSMEM1 LSS LYL1 MAN1A2 MAN2A2 MAP1LC3A MAP3K15 MAP6D1 MAPK4 MAPK8IP1 MAPK8IP2 MATN4 MBD3 MCEE MCF2L MCUR1 MED13L MED9 MESP1 METRN MFSD6L MGAT4C MIOX MLXIPL MMP17 MNX1 MOAP1 MOCS2 MPP1 MPV17L MRAP MRM3 MRO MROH8 MRPL2 MSI1 MTARC1 MTERF2 MTMR12 MTURN MTUS2 MUC15 MUC7 MXD3 MYBBP1A MYCL MYCT1 MYEF2 MYLK2 MYO15A MYOD1 MYPN N4BP2 NATD1 NDFIP1 NDST1 NDUFAF4 NDUFB11 NDUFV3 NECAB2 NEURL1 NEUROG3 NFIB NGB NKX2-5 NKX6-1 NKX6-3 NMNAT3 NOP53 NOS1 NOVA2 NPHS1 NPM2 NPPB NPTX2 NRAP NRG2 NRG4 NRSN2 NSG2 NT5DC1 NT5M NTNG1 NUDT11 NUDT14 NUP214 NXNL1 NXPH3 NXPH4 NYX OARD1 OGFOD2 OGFOD3 OLFM2 ONECUT1 OR2C3 OR2S2 OS9 OTOF OTOS OTUD7A OXER1 P4HB PACS2 PACSIN1 PAK5 PALMD PANX2 PAPOLA PAPPA2 PAX1 PAX4 PBX3 PCBP2 PCDHB5 PCM1 PCP2 PCSK1 PCYT1B PDHA1 PDIA2 PDX1 PEBP1 PERM1 PEX11G PEX5L PEX7 PGAP2 PHB2 PHF10 PHPT1 PHYHIPL PIDD1 PIGH PIGL PIGP PIP5KL1 PITHD1 PKHD1 PLA2G6 PLAAT5 PLIN4 PLPP5 PLPP6 PLTP PNLIPRP1 PNRC1 POLR2L POMC PON3 PPEF2 PPP1R10 PPP1R3F PPP2R1B PPP3R2 PRDM9 PRDX3 PRKN PRLR PROP1 PRSS36 PSMF1 PTPRN PTPRN2 PTX3 PWWP3B QPRT QTRT1 R3HCC1 RAB11FIP3 RAB26 RAB39B RAB3A RABEP1 RADIL RALYL RAMP1 RAMP2 RAP1GAP RARRES2 RASGRF1 RASIP1 RASL10B RBPJL REEP2 REG3G RFX4 RGS11 RHBDD3 RHBDL3 RHBG RHOBTB3 RIMS1 RIMS4 RNF148 RNF182 RNF208 RNF212 RNPC3 ROPN1L RPL10L RPL22 RPL27A RPL3 RPL3L RPL7 RPRML RRBP1 RSAD1 RTBDN RTN4RL1 RUNDC3A RWDD1 S1PR2 SAFB2 SALL2 SAMD1 SARAF SARM1 SCAMP5 SCG5 SCGB2B2 SCGB3A1 SCML2 SCRN2 SCRT1 SDK1 SDR39U1 SEC11C SEC63 SELENOK SERP1 SERPINI2 SETMAR SEZ6 SF1 SFTPC SFXN2 SFXN4 SGF29 SGMS1 SH3BGR SHC2 SHCBP1L SIGLEC11 SIM1 SIRT2 SIX5 SLC13A3 SLC16A10 SLC16A11 SLC17A7 SLC25A18 SLC25A25 SLC25A45 SLC29A4 SLC2A11 SLC30A2 SLC30A8 SLC34A3 SLC38A10 SLC43A1 SLC45A2 SLC5A2 SLC5A9 SLC6A17 SLC8A2 SLIT3 SLITRK1 SNTG1 SNTG2 SNX22 SOCS7 SOX1 SOX15 SOX3 SPACA3 SPACA9 SPATA1 SPATA13 SPEF1 SPMIP5 SPMIP8 SPPL2B SPRN SPSB3 SPSB4 SPTB SPTBN4 SPX SRARP SRBD1 SRCIN1 SRPRA SSC4D SSTR3 SSU72 ST6GALNAC4 STARD7 STK33 STK40 STX5 STXBP5L SV2B SWT1 SYBU SYCN SYDE2 SYN1 SYNGR4 SYT15 SYT3 SYT4 SYT5 SYT6 SYT7 TAF1C TAF3 TBC1D17 TBC1D8 TBKBP1 TC2N TCERG1L TCIRG1 TDRD3 TEKTL1 TEX2 TEX261 THAP12 THRA THRSP TIFA TLCD3B TLE2 TLL1 TMED10 TMEM121B TMEM132C TMEM175 TMEM179 TMEM18 TMEM196 TMEM221 TMEM52 TMEM59L TMEM63C TMEM64 TMEM88 TMIGD2 TNNT3 TNR TOLLIP TRARG1 TRIM44 TRIML1 TRMT9B TRPM3 TRPM5 TRPV5 TSPAN33 TSPOAP1 TSPYL2 TSSC4 TTBK1 TTC17 TTC9B TTN TTYH1 TUBE1 TUSC3 TXNDC15 TXNL1 UBA5 UBE2B UBE2J2 UBE2R2 UBL7 UBN2 UCK1 UCP3 UFL1 UMOD UNC119B UNC79 USHBP1 USP44 UTF1 UTS2R VCF2 VEPH1 VGF VPS37D VXN WDFY2 WDR13 WDR25 WDR31 WDR83OS WFIKKN1 WNT10B WNT6 WNT9A XBP1 XKR8 XPNPEP1 XTBD1 YJEFN3 YJU2 ZBED3 ZDHHC8 ZFP28 ZFPM1 ZHX3 ZKSCAN2 ZMYND11 ZMYND12 ZNF10 ZNF213 ZNF22 ZNF253 ZNF275 ZNF33B ZNF358 ZNF429 ZNF444 ZNF446 ZNF524 ZNF556 ZNF580 ZNF689 ZNF710 ZNF800 ZNF839 ZNF862 ZSWIM9
Column: jciinsight-10-174264-s248.xlsx-Table_S4c-Unnamed_22

Genes (119): ACO1 ACSS1 ADCY1 APOBEC2 APOH ARHGDIG ATG2B BACE1 BCL11A BEX2 BEX5 BHLHA15 BRSK2 C2CD4B CAMK2N2 CCDC141 CECR2 CELA2B CERS4 CHRM3 COQ8A CTRC CTRL CTTNBP2 CXXC4 DAPL1 DCDC2 DNAJB9 DNASE1 DYM ECHDC3 ECSIT EGF EIF3L EIF4B ENTPD3 ERO1B FREM1 FUNDC2 G6PC2 GAS2 GP2 GPHA2 GRPR GUCA1C HBB HBD HHEX HOMER2 HUNK IAPP IFT20 IGFBP2 JADE1 KANK1 KCNJ5 KIF12 KIF1A KIRREL2 KLHL13 LMO3 LMTK1 LPAR3 MLXIPL MPP1 MPV17L MTERF2 MTMR12 MTUS2 MUC15 NEURL1 NFIB NPHS1 NPTX2 NRG4 ONECUT1 PCDHB5 PCSK1 PDIA2 PEBP1 PEX5L PLAAT5 PLTP PNLIPRP1 PPP2R1B PRLR PTX3 PWWP3B RAB26 RBPJL REG3G RNF212 SCAMP5 SDK1 SEC11C SERPINI2 SFTPC SFXN2 SLC16A10 SLC25A45 SLC30A2 SLC43A1 SLC8A2 SNTG2 SPACA3 SPX ST6GALNAC4 SV2B SYBU SYCN TIFA TLE2 TMEM52 TMEM88 TSPAN33 TTN TTYH1 UNC79 XBP1
Column: jciinsight-10-174264-s248.xlsx-Table_S4c-Unnamed_23

Genes (2057): A2ML1 A4GALT ABCA1 ABCA12 ABCA4 ABCG4 ABHD5 ABI2 ABL2 ABLIM3 ABTB3 ACKR3 ACOT9 ACTN1 ADA ADAM10 ADAM12 ADAM17 ADAM19 ADAMTS10 ADAMTS12 ADAMTS14 ADAMTS16 ADAMTS2 ADAMTS4 ADAMTS6 ADAMTS7 ADAMTSL1 ADAMTSL4 ADCY7 ADGRB2 ADGRE2 ADGRF4 ADGRF5 ADK ADM ADORA2B ADRB2 ADSS2 AEBP1 AFAP1 AFAP1L1 AFF4 AGBL5 AGO3 AGPAT4 AGRN AGTRAP AHNAK AHNAK2 AIDA AIG1 AIM2 AJUBA AKAP12 AKIP1 AKT3 ALCAM ALDH1A3 ALDH1L2 ALOX15B ALOX5AP ALPK2 ALPP ALS2CL AMIGO2 AMN1 AMOTL1 AMOTL2 AMPD3 AMTN AMZ1 AMZ2 ANAPC11 ANGPT2 ANGPTL2 ANGPTL4 ANKIB1 ANKLE2 ANKRD1 ANKRD27 ANKRD28 ANKRD50 ANLN ANO1 ANO4 ANOS1 ANTXR1 ANXA1 ANXA6 ANXA8L1 AP1M1 AP1S3 AP2M1 AP2S1 AP3S1 APBB2 APCDD1 APCDD1L APLN APMAP AQP9 ARAP2 AREG ARF4 ARFGAP3 ARHGAP10 ARHGAP20 ARHGAP22 ARHGAP23 ARHGAP28 ARHGAP5 ARHGEF19 ARHGEF4 ARL3 ARL4C ARL4D ARL6IP6 ARL8B ARLN ARMC8 ARMCX2 ARMH4 ARPC2 ARRDC3 ARSB ARSG ARSI AS3MT ASAP1 ASAP2 ASB1 ASB3 ASCC1 ASPH ASPM ATL1 ATP1B3 ATP2B4 ATP6AP2 ATP6V0A4 ATP6V1A ATP6V1C1 ATP6V1D ATP6V1E1 ATP8B3 ATXN1 ATXN10 ATXN3 ATXN7L3 AVEN AXL B3GALNT1 B3GALT6 B3GNT4 B4GALNT1 B4GALT1 B4GALT5 BACE1 BACH1 BAG2 BAG3 BAIAP2 BANF1 BARX1 BASP1 BBS9 BCAM BCAP29 BCAR3 BCAT1 BCL2L11 BCL2L13 BCL6 BCL6B BCL9L BDNF BEAN1 BEND6 BEST1 BGN BHLHE41 BICD2 BID BIRC2 BLMH BLOC1S6 BLVRA BMAL2 BMP1 BMP8A BNC1 BNC2 BNIP2 BNIP3 BNIP3L BOD1 BPGM BPI BPNT2 BTBD19 BZW1 C11orf68 C15orf62 C16orf46 C18orf54 C1QTNF1 C1QTNF3 C1QTNF6 C1orf216 C1orf74 C22orf23 C4orf46 C5orf15 C5orf46 C6orf15 C8orf48 C8orf58 CABYR CACNG4 CACUL1 CAD CALB2 CALD1 CALHM2 CALU CAMK1D CAMSAP1 CAMSAP2 CAP1 CAPN14 CAPN2 CAPNS2 CAPRIN2 CAPS CAPZA1 CAPZB CASP4 CATSPER1 CAV1 CAV2 CAVIN1 CAVIN3 CBX1 CBX3 CBY2 CCDC102A CCDC102B CCDC13 CCDC15 CCDC190 CCDC50 CCDC71 CCDC74A CCDC74B CCDC8 CCDC80 CCDC81 CCDC88A CCDC90B CCDC93 CCDC9B CCL11 CCL18 CCL7 CCM2 CCN1 CCN4 CCND1 CCNE1 CCNG2 CCNI CCT4 CD109 CD163 CD163L1 CD248 CD276 CD300A CD40 CD44 CD59 CD72 CD99 CDA CDC27 CDC42EP3 CDC42SE1 CDC50A CDCA4 CDCP1 CDH11 CDH13 CDH15 CDH2 CDH24 CDH26 CDH3 CDK14 CDK5R1 CDK6 CDKN1C CDKN2D CDON CDYL CEBPB CEBPE CELSR1 CENPF CENPH CENPP CENPQ CEP112 CEP170 CEP250 CEP63 CEP89 CERCAM CERS5 CETN2 CETN3 CFAP126 CFAP20 CFAP20DC CFAP251 CFAP43 CFAP45 CFAP53 CFAP74 CFAP96 CFDP1 CFL2 CFLAR CHCHD6 CHD1 CHD3 CHD4 CHI3L1 CHN1 CHPF CHRNB1 CHST1 CHST11 CHST14 CHST15 CHST2 CHST3 CHST6 CHSY1 CHSY3 CILP CILP2 CITED2 CIZ1 CKAP4 CKLF CKM CLCA4 CLCF1 CLDN1 CLDN11 CLDN8 CLDND1 CLEC11A CLEC2B CLEC2D CLEC5A CLIC3 CLIC4 CLIP1 CLIP4 CLMB CLMP CLTCL1 CMKLR2 CMSS1 CMTM3 CMTM7 CMYA5 CNEP1R1 CNIH3 CNN2 CNN3 CNPY4 CNTNAP2 CNTNAP3 COA8 COL10A1 COL11A1 COL12A1 COL13A1 COL15A1 COL16A1 COL17A1 COL18A1 COL1A1 COL1A2 COL22A1 COL3A1 COL4A1 COL4A5 COL5A1 COL5A2 COL5A3 COL6A1 COL6A2 COL6A3 COL6A6 COL7A1 COL8A1 COL8A2 COLEC12 COLGALT1 COMMD2 COMT COPS7A COPS8 COPZ2 CORO6 COX6B2 CP CPA4 CPNE2 CPNE8 CPOX CPT1C CPXM1 CPZ CRABP2 CREB3L2 CRELD1 CRIP2 CRLF1 CRYGN CSDE1 CSE1L CSGALNACT1 CSMD2 CSNK1A1 CSNK1E CSNK2A2 CSPG4 CST6 CSTA CTF1 CTHRC1 CTSB CTSD CTSK CTSL CTSV CTSZ CUEDC1 CUL4B CXCL6 CXXC5 CYB5R1 CYB5R2 CYP24A1 CYP26B1 CYP27C1 CYP7B1 CYSRT1 CYTL1 DAAM1 DAB2 DARS1 DAW1 DBN1 DCBLD1 DCBLD2 DCHS1 DCUN1D5 DDIT4 DDR2 DDX42 DDX47 DEFB1 DENND2C DENND5A DENND6B DEPDC1 DESI2 DGCR2 DHRS9 DHX36 DHX40 DIAPH3 DKK1 DLG4 DLG5 DLGAP4 DLK2 DMKN DMP1 DNAAF11 DNAAF3 DNAH11 DNAJB4 DNAJB5 DNAJC13 DNAJC25 DNAJC9 DNAL1 DNAL4 DNER DNM1L DOCK9 DPYD DPYSL3 DPYSL4 DRAP1 DRC1 DRC11 DRP2 DSC3 DSE DSG3 DST DTNB DUOX1 DUSP10 DUSP14 DUSP23 DUSP5 DUSP7 DVL3 DYNC1I2 DYNLT2B DYSF E2F7 EDARADD EDEM1 EDNRA EEF1A2 EEF1AKMT3 EFEMP1 EFEMP2 EFNA5 EFS EGFLAM EGFR EHBP1 EHD2 EHD3 EHD4 EIF1 EIF4A3 EIF4EBP1 EIF4H EIF5A2 ELFN2 ELK1 ELK3 ELL2 ELOC ELOVL3 ELOVL4 ELOVL5 ELP2 EMC2 EMILIN1 EMP1 EMP3 ENAH ENO1 ENO2 ENPEP EPHA2 EPHB2 EREG ERGIC2 ERMN ERO1A ERRFI1 ESM1 ESYT2 ETNK2 ETS1 EVA1A EVA1B EVC2 EVL EXOC5 EXOSC7 EXT2 EXTL2 F3 FAAP24 FADS1 FADS3 FAF2 FAH FAIM FAM110A FAM114A1 FAM171B FAM20A FAM20C FAM216A FAM219A FAM229B FAM234B FAM3C FAM89B FAP FARP1 FAT3 FBLN2 FBLN7 FBN1 FBXL18 FBXL2 FBXL7 FBXO11 FBXO27 FBXO32 FBXO39 FBXO45 FCF1 FCGR2A FCGR3A FCHSD2 FEM1A FEM1B FER FERMT2 FEZ2 FGA FGB FGD1 FGF1 FGF11 FGF19 FGFBP1 FGFR1 FHL3 FHOD3 FIBIN FJX1 FKBP10 FKBP14 FKBP15 FKBP1A FKBP7 FKBP9 FLG FLII FLNA FLNB FLNC FLT1 FMNL1 FMO1 FN1 FNDC1 FNDC3B FOSL1 FOXC1 FOXE1 FOXJ1 FOXK1 FOXO1 FRMD5 FRMD6 FSCN1 FSD1 FST FSTL1 FSTL3 FTH1 FTO FTSJ1 FXR1 FYTTD1 FZD1 FZD6 FZD7 G0S2 GAA GABARAPL1 GALNS GALNT14 GALNT2 GALNT9 GAN GAPDH GARRE1 GAS1 GAS2L1 GATA3 GBE1 GCSH GDF11 GDF6 GDI1 GFPT2 GGH GGNBP2 GINM1 GJA1 GJB2 GJB3 GJB4 GJB5 GJB6 GJC1 GLG1 GLI2 GLI3 GLIPR1 GLIS2 GLS GLT8D1 GLT8D2 GLUL GMPS GNA12 GNA15 GNAI2 GNAI3 GNB1 GNB4 GNPTAB GOLGA2 GOLT1B GOPC GPATCH2L GPC1 GPC6 GPN1 GPR107 GPR153 GPR161 GPR176 GPR180 GPR4 GPR68 GPR87 GPRIN1 GPSM1 GPX1 GPX7 GPX8 GRAMD2B GREM1 GRHL1 GRINA GSDMC GSDME GTF2A2 GTF2IRD1 GTF3C3 GXYLT2 GYS1 H2BC21 HABP4 HACD1 HAPLN3 HAS1 HAS2 HAT1 HAUS5 HBS1L HCAR3 HCFC1R1 HDAC9 HDGFL3 HDIP1 HEATR6 HEBP1 HECW2 HEG1 HERC3 HES2 HES4 HEXIM1 HEY1 HHIPL1 HIKESHI HIVEP1 HIVEP2 HLTF HLX HMCN1 HMGA1 HMGA2 HMGB3 HMGXB4 HMOX1 HOMER1 HOMER3 HOOK3 HPS4 HPS5 HRAS HRH1 HS2ST1 HSD11B1 HSD17B6 HSF2BP HSP90B1 HSPA13 HSPA5 HSPA6 HTR7 HTRA1 HTRA2 HYCC1 IBSP ICAM1 ICAM5 ICMT IDS IFITM3 IFT25 IFT80 IGDCC4 IGF1R IGFBP3 IGFBP6 IGFL1 IGFL2 IKBIP IKZF2 IL11 IL18 IL1A IL1RAP IL20RB IL2RA IL31RA IL4R IL6 IMPDH1 INHBA INHBB INPP4B INPP5F INSIG2 IPMK IPO5 IPPK IRF2BPL IRS2 IRX3 ISLR ISY1 ISYNA1 ITCH ITGA11 ITGA2 ITGA3 ITGA5 ITGAV ITGB1 ITGB1BP1 ITGB3 ITGB4 ITGB5 ITGB6 ITGB8 ITPRIP ITPRIPL2 IVL JAG2 JAK3 JARID2 JCAD JHY JMY KANK4 KATNAL1 KBTBD2 KCND2 KCNJ12 KCNJ2 KCNJ8 KCNMB4 KCTD11 KCTD15 KDM1A KIAA1549L KIAA1586 KIF18A KIF23 KIF26B KIF3C KIF7 KIFAP3 KIFC3 KIRREL1 KLC1 KLC3 KLF10 KLF12 KLF17 KLF7 KLHDC7B KLHDC8B KLHL21 KLHL5 KLHL7 KLK10 KLK4 KLK5 KLK6 KLRC3 KLRD1 KPNA1 KPNA4 KPNB1 KREMEN1 KRT13 KRT14 KRT15 KRT16 KRT17 KRT19 KRT23 KRT4 KRT5 KRT6A KRT6B KRT6C KRT7 KRT78 KRT80 KRT81 KYAT1 KYNU L1CAM L3HYPDH L3MBTL3 LAMA3 LAMA4 LAMA5 LAMB1 LAMB2 LAMB3 LAMC1 LAMC2 LAMP5 LARP6 LCA5 LDHA LDLRAD3 LEF1 LEPROT LGALS1 LIF LIMK1 LIMS1 LIMS3 LIN37 LIN54 LIX1L LLGL1 LMAN1 LMAN2L LMCD1 LMLN LNPK LONRF1 LOX LOXL1 LOXL2 LOXL3 LOXL4 LPAR1 LPAR3 LPAR4 LPCAT2 LRP11 LRP12 LRRC15 LRRC17 LRRC20 LRRC23 LRRC34 LRRC42 LRRC55 LRRC8A LRRC8C LRRFIP1 LRRN1 LSM11 LSP1 LTBP1 LTBP2 LTBP3 LTBR LY6D LYNX1 LYPD1 LYPD3 LYPD5 LZTS1 M6PR MAB21L4 MACF1 MAD2L2 MAF MAFB MAGEL2 MALT1 MAML2 MAN1B1 MANBA MANF MAP3K12 MAP3K4 MAP3K7 MAP3K8 MAP3K9 MAP4K2 MAP4K4 MAP4K5 MAP7D1 MAP7D3 MAPK11 MAPK12 MAPKBP1 MARCKS MARK1 MB MBOAT2 MBTPS1 MCC MCFD2 MCHR1 MCM4 MDFI MDFIC MEAK7 MECR MED15 MED6 MEDAG MEF2A MEGF6 MEIS3 MELTF MET METRNL METTL8 MEX3A MEX3B MEX3D MFAP2 MFAP3 MFAP5 MFGE8 MGAT5B MICAL2 MICALL1 MID2 MIF MILR1 MIMS1 MINDY2 MLF1 MLLT10 MLLT11 MMD MME MMP13 MMP14 MMP16 MMP2 MMP28 MMRN2 MMS19 MN1 MNAT1 MNT MOB3A MORN4 MPHOSPH6 MPP2 MPRIP MPV17 MPZL2 MRAS MRC2 MROH6 MRPL40 MRPL58 MRPS23 MRPS6 MRTFA MSANTD3 MSC MSH6 MSL3B MSN MSR1 MSRB3 MT1X MT2A MTBP MTHFD1L MTMR3 MTSS2 MTX2 MTX3 MUC16 MUC21 MUC4 MXRA5 MXRA7 MXRA8 MYADM MYBL1 MYH10 MYH9 MYL6B MYO1B MYO3B MYO5A MYO9B MYOF NAA50 NAB2 NABP1 NAGK NALF1 NAMPT NAP1L4 NAV1 NCBP2 NCCRP1 NCF2 NCK1 NCOR2 NCS1 NDEL1 NDRG4 NDST1 NECTIN1 NEDD1 NEFH NEK1 NEK11 NEK2 NEK7 NEMP1 NES NETO2 NF2 NFAT5 NFIL3 NIBAN2 NID1 NID2 NIN NINJ2 NKAIN4 NKAP NKD2 NKIRAS1 NKIRAS2 NKX3-2 NLGN2 NLN NMB NME4 NME7 NMT1 NMU NNMT NOD1 NOD2 NOG NOTCH1 NOTCH2 NOTCH3 NOX4 NOX5 NPC2 NPEPPS NPTX2 NPTXR NR3C1 NRBF2 NRBP1 NREP NRIP1 NRIP3 NRM NRP2 NRSN2 NT5E NT5M NTAN1 NTAQ1 NTF4 NTM NTN5 NTNG1 NUAK1 NUDCD1 NUDT19 NUMBL NUP155 NUP85 NUPR1 NUTF2 NXN NXNL2 ODF2 ODF2L OGFOD1 OLFML2A OLFML2B OPN3 ORAI3 OSBP2 OSBPL5 OSBPL6 OSBPL8 OSER1 OSGIN2 OSMR OTUD4 P2RY2 P2RY6 P3H1 P3H3 P3H4 P4HA1 P4HA2 P4HA3 PAAF1 PACC1 PACS1 PACSIN3 PADI1 PADI3 PAFAH1B2 PAICS PAK2 PALLD PANX1 PANX2 PAPPA PAQR7 PARP11 PARP2 PARVB PATL1 PCDH12 PCDH7 PCDHB10 PCDHB7 PCDHB9 PCDHGA3 PCDHGA4 PCDHGC3 PCGF2 PCNX1 PCNX4 PCOLCE PDAP1 PDCD10 PDCD1LG2 PDE10A PDGFB PDGFC PDGFRB PDGFRL PDK1 PDLIM3 PDLIM4 PDLIM7 PDPN PDXK PDZD2 PEA15 PEDS1 PEG10 PELO PERP PFDN4 PFKFB4 PFKP PFN2 PFN4 PGAM1 PGAM4 PGF PGK1 PGLYRP4 PGM1 PHACTR3 PHC1 PHC3 PHF13 PHF20 PHF20L1 PHF21A PHLDA1 PHLDA3 PHLDB1 PHLDB2 PHPT1 PHTF2 PI15 PI4K2A PIAS3 PICALM PIEZO1 PIK3CA PIK3R4 PIM1 PIP4K2B PIP5KL1 PITPNC1 PKD1L2 PKIB PKM PKN1 PKP1 PLA2G15 PLA2G5 PLAAT3 PLAAT5 PLAG1 PLAT PLAU PLAUR PLCD1 PLCG1 PLD3 PLEC PLEKHG5 PLIN3 PLK2 PLOD1 PLOD2 PLP2 PLPP4 PLPPR3 PLS3 PLSCR3 PLTP PLXDC1 PLXDC2 PLXNA1 PLXNB2 PLXNC1 PLXND1 PMAIP1 PMEPA1 PMS2 PODNL1 PODXL POFUT4 POGLUT2 POGLUT3 POLR2G POLR3D POMT2 PORCN POSTN PPARD PPEF1 PPFIA4 PPFIBP1 PPIC PPIL6 PPL PPM1F PPME1 PPP1CB PPP1R13L PPP1R14B PPP1R14C PPP1R18 PPP1R3G PPP2R2C PPP2R3A PPP3CA PPP3CC PPP4R1 PPTC7 PRAF2 PRCP PRDM1 PRICKLE1 PRICKLE2 PRKAR1A PRKD3 PRKDC PRKRA PRNP PROSER2 PRPH2 PRR11 PRR16 PRRX1 PRRX2 PRSS23 PRSS53 PRXL2C PSCA PSD3 PSMB5 PSMB7 PSMC3 PSMC3IP PSMD11 PSMD12 PSMD14 PSMD2 PTDSS2 PTGER3 PTGES PTGFRN PTGS1 PTGS2 PTHLH PTK7 PTPA PTPN1 PTPN12 PTPN13 PTPN14 PTPN2 PTPRD PTPRE PTPRM PTPRU PTTG1IP PTX3 PWWP3B PXDN PXDNL PXYLP1 PYGL PYGO1 QKI QSER1 QTMAN RAB12 RAB23 RAB31 RAB33A RAB34 RAB38 RAB42 RAB7A RABGEF1 RABL2A RAC2 RAET1E RAET1L RAI1 RAI14 RALA RALB RANBP1 RANBP9 RAP1GDS1 RARRES1 RARRES2 RASA1 RASA2 RASAL2 RASL10A RASSF8 RB1CC1 RBFOX2 RBM12B RBM7 RBMS1 RBMS2 RBP1 RBPJ RBX1 RC3H2 RCN1 RCN2 RCN3 RCOR1 RDX RECQL REEP3 REL RELT REXO2 RFC1 RFC2 RFLNB RFX8 RGCC RGL2 RGS17 RGS19 RGS20 RGS4 RGS9BP RHBDF2 RHCG RHOBTB2 RHOBTB3 RHOD RHOQ RIC1 RIC8A RIF1 RILPL1 RIMKLB RIMS3 RIN2 RIOX2 RIPK2 RIPOR1 RIPOR3 RLF RMP64 RNASE2 RNASE3 RND3 RNF121 RNF122 RNF139 RNF144A RNF145 RNF149 RNF214 RNF215 RNF217 RNF24 RNGTT RNMT RO60 ROBO1 ROBO3 ROBO4 ROPN1L ROR2 RORA RPL26L1 RPL39L RPRD1B RPS6KA2 RRAD RRAGC RRAS2 RRP1B RSPH3 RTEL1 RTKN2 RTL1 RTL8B RTL8C RTN4 RUBCNL RUFY2 RUNX1 RUNX2 RYK RYR1 S100A11 S100A2 S100A3 S100A4 S100A8 S100A9 S100PBP S1PR3 S1PR5 SAA1 SACK1A SACS SAG SALL4 SAMD14 SAMD4A SAMD4B SAV1 SBF2 SBNO2 SCARF2 SCEL SCHIP1 SCN1B SCRN1 SCT SEC14L1 SEC14L2 SEC23A SEC61G SEMA3A SEMA3C SEMA3F SEMA4C SEMA4F SEMA6B SEMA7A SENP2 SENP5 SEPTIN7 SERINC3 SERPINB3 SERPINB4 SERPINB5 SERPINB9 SERPINE1 SERPINH1 SESTD1 SET SFRP2 SGCE SGO2 SGTB SH2B3 SH3BP2 SH3BP5 SH3GLB1 SH3PXD2A SH3PXD2B SH3TC2 SHC1 SHC3 SHCBP1 SHOX2 SIAH2 SIK1 SIPA1 SIX4 SKIL SLAMF9 SLC11A1 SLC12A4 SLC12A6 SLC16A10 SLC16A3 SLC16A6 SLC1A3 SLC20A1 SLC22A3 SLC22A4 SLC25A12 SLC25A17 SLC25A32 SLC25A36 SLC25A37 SLC26A2 SLC2A1 SLC2A14 SLC2A3 SLC2A4RG SLC2A5 SLC30A1 SLC31A2 SLC35D4 SLC35F2 SLC37A2 SLC38A12 SLC38A2 SLC38A6 SLC39A1 SLC39A10 SLC39A13 SLC39A6 SLC39A8 SLC43A3 SLC4A1AP SLC4A3 SLC5A3 SLC71A1 SLC71A2 SLC7A5 SLC7A6 SLC9A7 SLCO1B3 SLCO3A1 SLF1 SLFN5 SLITRK4 SMAD7 SMARCA1 SMARCAL1 SMARCB1 SMCO2 SMIM29 SMO SMS SMURF2 SMYD2 SNAI1 SNAI2 SNAP47 SNAPC1 SNCAIP SNCG SNED1 SNF8 SNN SNX10 SNX24 SNX25 SNX29 SNX6 SOCS5 SOD2 SORCS2 SOX11 SOX12 SOX4 SP6 SPACA9 SPAG4 SPAG9 SPARC SPATA9 SPATS2 SPCS3 SPDL1 SPECC1 SPHK1 SPIDR SPIN1 SPIN4 SPOCD1 SPOCK1 SPOCK3 SPON1 SPON2 SPP1 SPRR1B SPRR2A SPRR2D SPRR3 SPSB1 SPTBN2 SPTLC1 SPTSSA SRGAP2 SRP54 SRPRA SRPX2 SRRD SSH1 SSR3 ST3GAL1 ST3GAL4 ST6GAL2 ST6GALNAC2 ST6GALNAC5 ST6GALNAC6 ST8SIA1 STAC STAM STARD3 STARD3NL STAT2 STC1 STC2 STIM1 STIP1 STK17A STMN1 STMN3 STRA6 STRAP STX2 SUFU SUGCT SULF1 SULF2 SULT2B1 SUMO2 SUSD2 SVIL SVOPL SWI5 SYCE3 SYDE1 SYNDIG1 SYT12 SYT17 SYT8 SYTL3 TACSTD2 TAF13 TAF6 TANC2 TBC1D16 TBC1D2 TBC1D25 TBCEL TBX18 TCEA2 TCEAL4 TCF7L1 TCFL5 TCTN3 TDRP TEAD1 TEAD2 TENM4 TENT5B TES TEX30 TFAP2A TFAP2C TFE3 TFG TFIP11 TG TGFA TGFB1 TGFB1I1 TGFB2 TGFB3 TGFBI TGM1 TGM2 TGM5 THBD THBS1 THBS2 THY1 TIMP2 TIMP3 TINCR TINF2 TK2 TLCD5 TMC6 TMCC1 TMED1 TMEFF1 TMEM107 TMEM121 TMEM131L TMEM132A TMEM145 TMEM158 TMEM167B TMEM169 TMEM184B TMEM185B TMEM200B TMEM237 TMEM39A TMEM40 TMEM42 TMEM43 TMEM45A TMEM65 TMEM71 TMEM87A TMEM91 TMIE TMOD3 TMPRSS11E TMSB10 TMTC3 TMX3 TNC TNFAIP3 TNFAIP6 TNFRSF10D TNFRSF12A TNFRSF19 TNFRSF6B TNFSF4 TNNI2 TNNT1 TNS4 TOM1 TOP6BL TOX2 TP53BP1 TP53I3 TP63 TPBG TPD52L1 TPD52L2 TPGS2 TPI1 TPM4 TPP1 TPST1 TPST2 TPX2 TRAM2 TREM1 TRIB1 TRIM29 TRIM32 TRIM37 TRIM47 TRIM59 TRIM6 TRIO TRIP10 TRMT112 TRNAU1AP TRPC1 TRPM8 TRPS1 TSC22D2 TSHZ3 TSKU TSPAN14 TSPAN2 TSPAN4 TSPAN6 TSPAN9 TTBK2 TTC7A TTC7B TTC9 TTF1 TTLL1 TTPAL TUBA1A TUBB TUBB3 TUBB6 TULP3 TUT7 TWIST1 TWIST2 TXNDC9 TYMP UAP1L1 UBA2 UBA3 UBA6 UBALD2 UBASH3B UBE2E1 UBE2E2 UBE2E3 UBE2H UBE2I UBE2QL1 UBE2V2 UBE2Z UBFD1 UBTD1 UBXN7 UHRF2 ULBP2 UNC13D UNC5B UPK2 UPK3B UPP1 USB1 USP31 USP32 USP35 USP37 USP6 UTP23 UXS1 VAC14 VAMP5 VANGL1 VAPA VASN VAT1 VAV2 VCAN VEGFC VENTX VGLL1 VGLL3 VGLL4 VIM VIRMA VKORC1 VLDLR VRK2 VSNL1 VSTM2L VSTM4 WASF1 WBP11 WDFY1 WDFY2 WDFY3 WDHD1 WDR41 WDR5 WDR53 WDR54 WDR86 WHR1 WIPI1 WNK1 WNT10A WNT11 WNT5A WNT5B WNT7B WT1 WWC2 WWTR1 XKRX XPR1 XXYLT1 XYLT2 YAP1 YBX3 YEATS2 YIF1B YIPF5 YKT6 YPEL4 YWHAG YWHAQ YY2 ZBED2 ZBTB10 ZBTB25 ZBTB38 ZBTB43 ZBTB46 ZBTB8A ZC2HC1A ZC3H12C ZDHHC18 ZEB1 ZFAND3 ZFP36L1 ZFPM2 ZFTA ZNF114 ZNF146 ZNF185 ZNF23 ZNF260 ZNF281 ZNF362 ZNF365 ZNF385A ZNF423 ZNF469 ZNF474 ZNF521 ZNF532 ZNF581 ZNF667 ZNF697 ZNF750 ZNF766 ZNF805 ZNHIT6 ZSWIM4
Column: jciinsight-10-174264-s248.xlsx-Table_S5-Table_S5_Basal-like_classical_non-basal-like_non-classical_subtypes_as_well_as_proliferation_signatures

Paper: PMC11949049 (part 4 of 12)
